Gene lists read by software from the paper's tables and supplementary files (Rummagene). Names were converted to human gene symbols, whatever the organism studied; row order is not kept.

Genes (6): TRPM2 TRPM3 TRPM8 TRPV1 TRPV3 TRPV4
Column: main.nxml-Table_2-TRP_Channel

Paper: PMC11979661
